Paper: PMC8627056
Gene lists read by software from the paper's tables and supplementary files (Rummagene). Names were converted to human gene symbols, whatever the organism studied; row order is not kept.

Column: 13104_2021_5835_MOESM3_ESM.xlsx-Relationships-Subject; 13104_2021_5835_MOESM3_ESM.xlsx-Relationships-Object
Caption: Neo4j browser, depicting the diet-disease network between Avena sativa, T2D, and heart failure (Fig. **3**)  Additional file 3: File S3. Query node and relationship information. The query from the application portion from Avena sativa to Heart Disease and Diabetes resulted in the nodes and relationships as previously discussed. This file contains the more detailed information contained in the Neo4j database about the nodes and the relationship connections
Genes (7): ACE, ADIPOQ, CRP, HSD11B1, IL1B, MAP2K7, VEGFA
